Paper: PMC12343741
Source: Rummagene, which extracts columns of genes from supplementary tables. Genes are given as human symbols even where the study used another organism, and not in the table's order.

Column: fcell-13-1549588.nxml-TABLE_3-RNA_modifications
Genes (11): TRMT10C, NSUN4, NSUN5, ALKBH3, YTHDF3, NSUN6, TRMT112, TRDMT1, NSUN2, BUD23, YBX1
